Source: Rummagene, which extracts columns of genes from supplementary tables. Genes are given as human symbols even where the study used another organism, and not in the table's order.

Genes (7): FTH1 SLC7A11 TFEB HMGCR DHODH GPX4 DRD2
Column: MCO2-6-e70349.nxml-TABLE_5-Target

Paper: PMC12409078
